Paper: PMC2877063
Source: Rummagene, which extracts columns of genes from supplementary tables. Genes are given as human symbols even where the study used another organism, and not in the table's order.

Column: 1475-2875-9-127.nxml--Unnamed_0
Caption: within the An. darlingi taxon showed a high similarity across the whole genome (Table **4**)  Percent identity based on nucleotides sequences among An. darlingi taxon and other anophelinesGeneND2COICOIIATP8ATP6COIIIND3ND5ND4ND4LND6CYTBND116SrRNA12SrRNAtRNACR
Genes (13): MT-ATP6, MT-ATP8, MT-CO1, MT-CO2, MT-CO3, MT-CYB, MT-ND1, MT-ND2, MT-ND3, MT-ND4, MT-ND4L, MT-ND5, MT-ND6
